Paper: PMC13588506 (part 1 of 2)
Source: Rummagene, which extracts columns of genes from supplementary tables. Genes are given as human symbols even where the study used another organism, and not in the table's order.

Column: ppat.1014573.s016.xlsx-Mock_EvsMock-Gene_name
Genes (1128): A4GALT, ABCA1, ABCB1, ABCC1, ABCC3, ABCC4, ABCC5, ABCD4, ABHD14B, ABHD16A, ABRAXAS2, ACAA2, ACADS, ACADSB, ACAN, ACIN1, ACOD1, ACOT8, ACP2, ACP4, ACP6, ACSL1, ACSL6, ACSS1, ACSS2, ACTR2, ADAM10, ADAP1, ADAT1, ADCY1, ADCY3, ADCY4, ADCY7, ADD1, ADD3, ADGRE1, ADGRE5, ADGRG3, ADGRL2, ADSS2, AGA, AGER, AGPAT1, AHCY, AHSA1, ALDH16A1, ALDOA, ALDOC, ALG5, ALOX15, ALPL, AMFR, AMIGO3, ANKRD10, ANKRD22, ANKRD44, ANKRD46, ANO10, ANO6, ANPEP, ANXA5, AOAH, API5, APLP2, APOB, APOH, ARFGAP2, ARFGAP3, ARG2, ARHGAP1, ARHGAP6, ARHGAP9, ARL8B, ARPIN, ARRDC4, ARSB, ARSD, ARV1, ARX, ASCC3, ASPG, ATP10A, ATP11B, ATP11C, ATP13A3, ATP1A1, ATP1A2, ATP1A4, ATP1B1, ATP1B3, ATP2B1, ATP2B3, ATP2B4, ATP5F1A, ATP5F1C, ATP5F1D, ATP5IF1, ATP5ME, ATP5MK, ATP5PO, ATP6AP1, ATP6V0A1, ATP6V0C, ATP6V1B2, ATP6V1C1, ATP6V1D, ATP6V1E1, ATP8B4, ATP9B, AZU1, B2M, B3GLCT, B3GNT3, B4GALNT1, BABAM1, BABAM2, BAG1, BAG6, BAIAP2, BANF1, BASP1, BAZ1B, BCKDHA, BCL2A1, BCL2L12, BCL2L13, BCL7C, BGN, BLOC1S1, BLOC1S4, BLTP1, BOP1, BPNT1, BRCC3, BRD4, BRK1, BROX, BSG, BST1, BST2, BTC, C2CD2L, C3, C4A, C5, C9orf72, CALCOCO1, CALCOCO2, CALHM6, CALU, CANX, CAPRIN1, CAPZA2, CASK, CBFB, CBLB, CCAR2, CCDC134, CCPG1, CCT2, CD14, CD177, CD247, CD274, CD276, CD2BP2, CD300C, CD300LF, CD302, CD36, CD38, CD40, CD44, CD47, CD48, CD5, CD55, CD63, CD69, CD72, CD80, CD81, CD86, CD8A, CD9, CDC42, CDC50A, CDIPT, CDK5RAP1, CDS2, CDSN, CEBPB, CELF2, CERS2, CFL2, CFP, CGAS, CHCHD3, CHMP3, CHMP6, CHP1, CHPT1, CILP, CLCN6, CLDND1, CLEC11A, CLEC2B, CLEC4E, CLEC5A, CLINT1, CLN5, CLPX, CLTA, CMC2, CMIP, CMPK1, CMTM6, CNN2, CNNM3, CNNM4, CNPY2, CNRIP1, CNST, COASY, COL1A1, COL4A1, COL6A1, COMMD4, COMMD9, COMP, COPE, COPS4, COPS6, COPS7A, COPS8, COPZ1, COQ5, COQ9, COX14, COX5B, CPB2, CPD, CPM, CPNE2, CPQ, CREG1, CRLF3, CRYAB, CSF1R, CSNK1G3, CSNK2A2, CTDSP1, CTPS2, CTSA, CTSB, CTSK, CTSL, CTSS, CTSV, CTSZ, CTTNBP2NL, CXCL8, CXCR4, CYBA, CYBB, CYBRD1, CYP1B1, CYP27B1, CYP51A1, CYP7A1, DAAM1, DAG1, DCN, DCPH1, DCTN4, DCTN6, DCUN1D3, DDOST, DDX19A, DDX39A, DDX39B, DDX42, DEGS1, DENND10, DENND6A, DFFA, DGCR6L, DHX36, DLAT, DLGAP4, DMAP1, DNAH3, DNAJB14, DNAJB4, DNAJC5, DNASE2, DNM2, DNTTIP1, DOCK7, DOCK8, DOHH, DPP7, DPY30, DPYSL2, DR1, DRAM2, DRAP1, DSP, DTD2, DTNBP1, DUOX2, DUSP12, DYNC1LI2, DYNLRB1, DYNLT3, ECE1, ECH1, EED, EEF1AKMT1, EEF1B2, EEF1D, EEF2K, EEPD1, EFHD1, EFR3A, EHD2, EIF1, EIF2B1, EIF3C, EIF3H, EIF3J, EIF3K, EIF4A3, ELMOD2, EMC7, ENOPH1, ENPP1, ENTPD1, ENTPD7, EPB41L2, EPB41L3, EPCAM, EPDR1, EPHX3, ERBIN, ERG28, ERMP1, ERO1A, ETFDH, ETHE1, EXOC5, EXOC8, F10, F11R, F3, F5, FAM20C, FAM234A, FAM241A, FAM50A, FAS, FBLN1, FBP1, FBXL15, FBXL20, FBXO28, FCER1G, FCN2, FGR, FH, FIP1L1, FKBP11, FKBP1A, FLVCR1, FLVCR2, FMN1, FMNL3, FN1, FNDC1, FNDC3A, FOLR1, FRG1, FRMD4A, FTO, FUCA1, FUCA2, FURIN, FXYD6, FYB1, FYN, GABARAPL1, GABARAPL2, GALNS, GAR1, GBP1, GBP2, GDPD3, GET4, GFM2, GGT1, GGTA1, GHDC, GIGYF1, GIGYF2, GIMAP7, GIT2, GLB1, GLB1L, GLIPR2, GLMN, GLMP, GLYR1, GMFG, GMPPB, GMPS, GNA11, GNA13, GNA15, GNAI2, GNAQ, GNAS, GNB1, GNB2, GNB4, GNG12, GNG2, GNPTG, GNS, GOLGA4, GOLGA7, GOLT1B, GORAB, GORASP1, GPCPD1, GPR171, GPR84, GPRC5A, GPSM3, GRK3, GRSF1, GSDMD, GUSB, GZMA, H1-0, H1-10, H1-2, H1-3, H2AC12, H2AC21, H2AC25, H2BC4, H3C15, HARS2, HBS1L, HCAR2, HCK, HCST, HDHD2, HDHD5, HERC3, HERC5, HEXA, HEXB, HMBS, HMGB2, HMGCL, HMOX1, HMOX2, HNRNPAB, HNRNPDL, HSD17B10, HSD17B8, HSDL1, HSPB1, HSPD1, HTRA2, HVCN1, HYAL2, HYCC1, HYCC2, IARS2, ICAM1, ICAM2, IDO1, IDUA, IFI30, IFI35, IFI6, IFIT2, IFITM1, IFNAR2, IFNGR1, IFNGR2, IFT88, IKBKE, IL10RB, IL16, IL18, IL1B, IL1RAP, IL2RA, ILKAP, IMPA2, INSR, IPO7, IQSEC2, IRAK2, IRS2, ISG15, ISG20, ITGA5, ITGAL, ITGAM, ITGAV, ITGB1, ITGB2, ITGB5, ITGB6, ITM2C, ITPK1, JAK1, JAK2, JUN, JUP, KATNAL2, KCNN4, KDM5C, KIAA0513, KIDINS220, KIF13B, KIF16B, KLHL22, KNG1, KPNA4, KRT1, KRT10, KRT18, KRT19, KRT2, KRT5, KRT73, KRT75, KRT77, KRT8, LAGE3, LAMB1, LANCL1, LCN2, LDAH, LDLR, LGALS9, LHFPL2, LIPA, LMNA, LPGAT1, LPL, LRP10, LRRC25, LRRC75A, LRRC8A, LRRC8C, LRRC8D, LRRFIP1, LRRFIP2, LSM12, LSM2, LTB4R, LTF, LUC7L3, LY75, LYN, LYPLA1, MACROH2A1, MAD1L1, MAN2B1, MANBA, MAP1LC3B, MAP3K11, MAP3K20, MAPK15, MARCKS, MARCKSL1, MAVS, MCCC2, MCEE, MCEMP1, MCM2, MCM5, MCM6, MCM7, MCMBP, MCOLN3, MDP1, ME2, MERTK, MFGE8, MFSD12, MGAT5, MGLL, MGST1, MICOS13, MITF, MKRN2, MMP14, MMP9, MOB4, MPDU1, MPI, MPO, MRC1, MRC2, MRE11, MRPL12, MRPL22, MRPL35, MRPL54, MRPS10, MRPS26, MRTFB, MSN, MSR1, MT-ATP8, MT-ND2, MTA2, MTFP1, MTMR12, MVD, MX1, MYDGF, MYL1, MYO1C, MYO1D, MYO1E, MYO1G, MYOF, MYORG, NAGA, NAGLU, NAP1L4, NAPSA, NCF1, NCF4, NCOA4, NCSTN, NDRG3, NDUFA5, NDUFAF2, NDUFAF3, NDUFAF8, NDUFB11, NDUFB3, NDUFC2, NDUFS8, NECTIN2, NEK2, NEK6, NEK9, NELFA, NEMF, NEMP1, NEU1, NFIC, NFKBIZ, NFU1, NHLRC2, NIFK, NINJ1, NLRP3, NOLC1, NOTCH1, NPC1, NPC2, NPTN, NRAS, NRF1, NRP2, NSUN2, NT5DC1, NUDT18, NUDT3, NUDT5, NUP35, NUP54, NUP88, OLR1, ORAI1, P2RY14, P4HA1, PABPC4, PADI2, PAG1, PAK1, PANK3, PAPSS2, PARG, PARP14, PARP3, PBDC1, PCBP2, PCCA, PCNA, PCNP, PCNX3, PDCD1LG2, PDCD5, PDE4DIP, PDHB, PDK1, PDK3, PDXP, PECR, PFDN6, PFKFB3, PGP, PGRMC2, PHKA1, PI4K2B, PI4KA, PIAS1, PIEZO1, PIGQ, PIK3C2A, PITRM1, PKP1, PLA2G2D, PLA2G7, PLAU, PLAUR, PLBD2, PLD1, PLD2, PLEC, PLEKHB2, PLEKHO1, PLGRKT, PLSCR1, PLSCR3, PLXDC2, PLXNA1, PLXNB2, PLXNC1, PLXND1, PML, PNP, PNPLA2, POLE3, POLR2E, POLR2F, POLR2H, PON2, POR, POU2F1, PPBP, PPP1R13L, PPP1R3D, PPP1R7, PPP4R3A, PREB, PRELP, PREPL, PRKAR2A, PRKCB, PRKCE, PRKCQ, PRNP, PRPF31, PRPF4, PRPS1, PSEN1, PSIP1, PSME1, PSME2, PSMG4, PTAFR, PTBP3, PTGER4, PTGS2, PTP4A1, PTPRA, PTPRC, PTPRE, PTPRO, PTS, PUF60, PUM2, PURA, PVR, PYGL, QKI, RAB11FIP5, RAB12, RAB28, RAB2B, RAB30, RAB31, RAB35, RAB39A, RAB5B, RAB5C, RAB7B, RAD23B, RALA, RALB, RAP2A, RAP2C, RAPH1, RASSF4, RAVER1, RBM10, RBMX, RCN2, RDH13, RELA, RELL1, RER1, RETN, RETREG2, RETREG3, RFTN1, RGCC, RGS10, RGS12, RGS19, RHBDF2, RHOB, RHOF, RHOG, RIDA, RIT1, RNASEK, RNF149, RNF185, RNF19A, RNF19B, RNF217, RP2, RPL22, RPL23A, RPL38, RPL39, RPLP0, RPS13, RPS19, RPS26, RPS4X, RPS6KA5, RRM1, RRP15, RSAD2, RUVBL1, RXRA, S100A14, S100A4, S100A8, S100A9, S1PR2, SAMHD1, SAP130, SAP30BP, SAR1A, SARS2, SART3, SASH3, SCAMP5, SCARB1, SCD, SCLY, SCO1, SCRIB, SCRN3, SDC2, SDS, SDSL, SEC61B, SELENOS, SEMA4A, SEPTIN6, SERINC3, SERPINA1, SERPINB12, SERPINB2, SERPINB9, SETD7, SFTPB, SFXN3, SIAE, SIGLEC1, SIRPA, SLAMF6, SLAMF7, SLC11A1, SLC12A4, SLC12A6, SLC12A7, SLC12A9, SLC16A1, SLC16A3, SLC16A6, SLC16A7, SLC17A5, SLC1A5, SLC20A1, SLC22A3, SLC23A2, SLC25A13, SLC25A16, SLC25A20, SLC25A30, SLC26A11, SLC26A2, SLC26A6, SLC27A6, SLC29A1, SLC2A3, SLC2A5, SLC2A6, SLC2A8, SLC30A1, SLC31A1, SLC38A7, SLC39A14, SLC3A2, SLC43A2, SLC43A3, SLC46A2, SLC4A2, SLC4A7, SLC5A3, SLC66A2, SLC6A6, SLC71A2, SLC75A1, SLC7A1, SLC7A11, SLC7A5, SLC7A6, SLC7A7, SLC8A1, SLC9A1, SLC9A6, SLC9A8, SLC9A9, SLC9B2, SMAP1, SMARCA5, SMARCE1, SMC1A, SMC3, SMCHD1, SMIM20, SMPD1, SMPDL3A, SMPDL3B, SMU1, SNAP23, SNAPIN, SNRNP70, SNRPA, SNRPG, SNTB1, SNTB2, SNX10, SOAT1, SON, SP140, SPAG8, SPN, SPRED1, SPRYD7, SPTAN1, SPTBN1, SPTLC2, SQSTM1, SRA1, SRI, SRXN1, SSRP1, ST6GAL1, STAB1, STAMBP, STARD3, STEAP4, STK16, STMN1, STOM, STRADA, STRAP, STRN, STT3A, STX11, STX2, STX4, STXBP2, STXBP3, SUMO2, SUSD6, SYNRG, SYPL1, TAB1, TAF15, TAGLN, TAGLN2, TAMM41, TARBP1, TARDBP, TBC1D2B, TBL1X, TGFBR1, TICAM2, TIGAR, TIMM10, TLR2, TLR4, TLR7, TM4SF19, TM9SF4, TMBIM6, TMCO1, TMED1, TMEM120A, TMEM185B, TMEM214, TMEM245, TMEM263, TMEM51, TMEM63A, TMEM70, TMEM87B, TMEM9B, TMOD3, TMPPE, TMX4, TNFAIP2, TNFAIP3, TNFAIP6, TNFSF14, TNIP1, TNK1, TNPO3, TNRC6B, TNS1, TOMM22, TOP1, TOP2B, TOR1AIP2, TPD52, TPPP3, TPR, TPST1, TPT1, TRA2A, TRAF6, TRAF7, TRAP1, TREH, TRIM36, TRIM52, TRIP11, TRMT1, TRMT112, TRPM7, TRPV2, TSLIG1, TSPAN14, TSPOAP1, TSR2, TTC38, TTC7B, TTYH3, TUBA4A, TUBB, TUBB2A, TUBB6, TUFM, TUT7, TVP23B, TXNDC12, TXNDC17, TYK2, UAP1L1, UBA2, UBA3, UBA6, UBAP2L, UBE2D1, UBE2D2, UBE2G2, UBE2Q2, UBE2R2, UBE3C, UFM1, UFSP2, UGCG, UGDH, UNC13D, USP10, USP18, VARS1, VCAM1, VCAN, VIM, VLDLR, VNN2, VPS35, VPS39, VTI1A, VTN, VWA5A, WDFY4, WDR24, WDR5, WDR55, WDR83, WRN, XPC, XPO5, XPR1, XRCC5, XRCC6, YEATS4, YIPF6, ZC3H18, ZC3H7B, ZCCHC8, ZDHHC18, ZDHHC5, ZDHHC6, ZNF423

Column: ppat.1014573.s016.xlsx-ASFVvsMock-Gene_name
Genes (607): A4GALT, AAAS, ABCA1, ABCB10, ABCB7, ABCB8, ABCC1, ABHD14B, ABHD3, ACOD1, ACSL1, ACSL4, ACSL5, ACSL6, ACVRL1, ACYP1, ADCY3, ADD1, ADD3, ADGRE3, ADGRG3, AGER, AGK, AGPAT5, AGPS, AHCTF1, AHCY, AHNAK2, AK4, AKR7A2, ALDH2, AMFR, AMIGO3, ANPEP, ANXA6, APOO, APOOL, ARF4, ARG2, ARHGAP15, ARHGAP22, ARPIN, ARX, ASAH1, ASNS, ASPH, ATAD1, ATAD3A, ATP13A3, ATP5ME, ATP5MF, ATP5MG, ATP5PB, ATP5PD, ATP5PF, ATPAF1, B3GNT2, B4GALNT1, B4GALT3, B4GALT5, BAG5, BAZ1B, BCAT1, BCL7C, BFAR, BGN, BLTP2, BRD3, BTC, C1GALT1, C2, C2CD5, C5AR1, CA4, CALU, CAMKK1, CANT1, CAPN15, CARD19, CARS2, CBR3, CBX5, CCDC47, CCDC51, CCL5, CCL8, CD101, CD14, CD177, CD180, CD2, CD274, CD36, CD3D, CD40, CD5, CD6, CD80, CD86, CD8A, CDC37L1, CDC42EP2, CDS2, CEBPZOS, CERS2, CERS5, CFL2, CFP, CHCHD3, CHDH, CHML, CHST3, CLEC11A, CLEC2B, CLEC5A, CMPK2, CMTR1, CNNM4, COL4A1, COMP, COQ5, COX4I1, COX5A, COX5B, COX6B1, COX6C, COX7A1, COX7A2L, CPM, CPPED1, CSF1R, CTSD, CTSK, CTSZ, CXCL8, CXCR4, CYB5R1, CYC1, CYCS, CYP27B1, DAG1, DAP3, DCN, DCPH1, DCUN1D3, DDX60, DECR2, DEGS1, DFFA, DHODH, DHRS1, DHRS11, DHRS7B, DHX58, DIPK2A, DMAP1, DNAJB12, DNAJC11, DNTTIP1, DR1, DSG1, DSP, DTX3L, ECE1, ECM1, EDEM1, EEF1E1, EEF2K, EHD1, EIF1, EIF2AK3, EMC1, EMC6, ENTPD7, EPCAM, EPDR1, ERGIC1, ERO1A, EVI5, EXOG, EXOSC8, EXTL3, FAM162A, FAM241A, FAM25A, FAM3C, FANCL, FBP1, FEN1, FGB, FGD3, FMN1, FMNL3, FN1, FNDC3A, FNIP2, FOLR1, FRMD4A, FUNDC1, GADD45GIP1, GALE, GAR1, GBA1, GCNT1, GDPD1, GFOD2, GGTA1, GHITM, GLCE, GLMP, GNA15, GNPAT, GOLM1, GPD2, GPR171, GPR84, GPRC5A, GSAP, GSTP1, GZMA, GZMH, H1-3, H2AC12, H2AC21, H2BC4, H3C15, HBB, HERC5, HERC6, HIBADH, HIPK2, HK2, HLCS, HP, HPS4, HSPA14, HSPG2, HYAL2, ICAM1, IDO1, IER3IP1, IFI44, IFI44L, IFI6, IFIH1, IFIT2, IFIT3, IFITM1, IFNAR2, IL17RA, IL1B, IL1RAP, IL2RA, IMMT, IMPA2, IPO13, IRAK2, IRS2, ISG15, ISG20, ISOC2, ITGAE, ITGB7, ITIH2, ITPR2, KDM3A, KIF13B, LAGE3, LAMTOR4, LAPTM4A, LEMD2, LETMD1, LGALS3BP, LGALS9, LMNA, LONP2, LPCAT3, LPL, LRP10, LTF, LUM, LY75, M6PR, MAIP1, MAN1B1, MAN2A1, MAN2A2, MAP3K11, MAPK7, MARCKS, MARCKSL1, MCEE, MCEMP1, MCM2, MCUB, MDP1, MGAT4B, MGAT5, MGST1, MITF, MKRN2, MMGT1, MORC3, MPP1, MPV17, MRC1, MRC2, MREG, MRPL23, MRPL27, MRPL34, MRPL35, MRPL38, MT-ATP8, MT-ND2, MT-ND5, MTCH1, MTCH2, MTFP1, MTHFR, MTMR12, MX1, MX2, MYL1, NAMPT, NDC1, NDUFA11, NDUFA12, NDUFA6, NDUFA8, NDUFA9, NDUFAB1, NDUFB1, NDUFB10, NDUFB11, NDUFB2, NDUFB3, NDUFB4, NDUFB5, NDUFB7, NDUFB8, NDUFB9, NDUFS1, NDUFS2, NDUFS3, NDUFS4, NDUFS7, NDUFS8, NDUFV1, NECAP2, NECTIN2, NFKB2, NFKBIZ, NLRX1, NMNAT3, NOLC1, NRM, NT5C3A, NT5DC2, NUP133, NUP155, NUP160, NUP188, NUP205, NUP210, NUP54, NUP85, NUP93, OAS1, OAS2, OPA1, OVGP1, P2RX7, P2RY14, P3H1, P4HA1, PADI2, PANK3, PAPSS2, PARP14, PARP9, PCMTD1, PDCD1LG2, PDCD4, PEDS1, PELO, PELP1, PEX14, PEX3, PFKFB3, PGAM5, PHB1, PHB2, PHKA1, PHYH, PI4K2A, PI4K2B, PIK3IP1, PISD, PLA2G2D, PLAUR, PLD3, PLEK, PLEKHM1, PLEKHM2, PLGRKT, PLTP, PLXNA1, PMS1, PNPLA8, PNPT1, POR, PPBP, PPTC7, PREB, PRELP, PRKCA, PRODH, PSMG3, PSMG4, PTAFR, PTDSS2, PTGS2, PTPN1, PTPRCAP, PVR, RAB3IL1, RAB42, RAB5B, RABGAP1L, RAP2A, RASA3, RDH14, RER1, RETN, RETREG3, RGS12, RHOF, RHOT1, RIGI, RIOK3, RIT1, RNASE4, RNASET2, RNF112, RNF19B, RNF222, ROGDI, ROMO1, RPF2, RPS24, RRAS2, RRM2, RSAD2, S100A4, S100A6, S100A8, S100A9, SAMD9, SAMM50, SCARB2, SCCPDH, SCD, SCRN3, SDS, SEC14L5, SEMA4A, SEPTIN1, SERAC1, SERPINB12, SERPINB2, SERPINB9, SETX, SIT1, SLA, SLAMF7, SLC11A2, SLC16A3, SLC25A10, SLC25A28, SLC25A36, SLC25A44, SLC25A6, SLC26A11, SLC26A6, SLC27A6, SLC2A3, SLC2A5, SLC2A8, SLC30A3, SLC37A4, SLC39A14, SLC49A4, SLC4A7, SLC71A2, SLC7A1, SLC7A11, SLCO2B1, SLFN11, SMPD4, SMPDL3A, SNAPIN, SNTB1, SNX33, SOAT1, SOS1, SPAG7, SPCS2, SQOR, SQSTM1, SSR1, ST14, ST3GAL1, ST3GAL6, STAB1, STEAP4, STK17B, STK25, STOML2, STRIP1, STT3A, STX11, SUGP1, SUN1, SUN2, SURF1, TBC1D22A, TBC1D9B, TESC, TGFBR2, TIMM10B, TIMM17B, TIMP2, TLR4, TLR8, TM9SF4, TMED1, TMED10, TMED2, TMED4, TMEM106A, TMEM106B, TMEM126A, TMEM129, TMEM135, TMEM160, TMEM201, TMEM214, TMEM223, TMEM263, TMEM43, TNFAIP6, TNFRSF1B, TNK1, TNS1, TOM1L2, TOMM20, TOMM22, TOMM40, TOMM5, TOR1A, TOR1AIP1, TOR1AIP2, TPD52L2, TPRG1L, TPST1, TRAF2, TRAF7, TREH, TRIM36, TRIM52, TSLIG1, TSPOAP1, TTC38, TTYH2, TUBA8, TVP23B, TXNIP, TXNRD1, UBA7, UBE2L6, UBE2Q2, UBR2, UFSP2, UNC93B1, UPP1, UQCR10, UQCRB, UQCRC1, UQCRC2, UQCRFS1, UQCRQ, USP18, USP33, VCAN, VDAC2, VDAC3, VMA12, VTN, WASHC3, XAF1, YIPF4, YIPF6, YPEL5, ZNF385A, ZNRD2, ZSWIM8

Column: ppat.1014573.s016.xlsx-ASFV_EvsMock-Gene_name
Genes (1827): A4GALT, AARS2, AARSD1, ABCA1, ABCB1, ABCB10, ABCB8, ABCC1, ABCC3, ABCC4, ABCC5, ABCD4, ABHD10, ABHD11, ABHD14B, ABHD16A, ABHD2, ABHD4, ACAA1, ACAA2, ACAD10, ACAD8, ACADL, ACADS, ACADSB, ACAN, ACAT1, ACIN1, ACOT7, ACOT8, ACOX1, ACSF3, ACSL1, ACSL3, ACSL4, ACSL5, ACSL6, ACSS1, ACSS2, ACTG1, ACTL6A, ACVR1, ADAM10, ADAM9, ADAT1, ADCY1, ADD1, ADD3, ADGRE1, ADGRG3, ADGRL2, ADK, ADPRS, ADSS2, AGER, AGK, AGPAT2, AGPAT3, AGPAT4, AGPAT5, AGTRAP, AHCY, AIP, AJM1, AK2, AK3, AK4, AK6, AKR7A2, AKT1, AKT2, ALDH18A1, ALDH2, ALG1, ALG9, ALOX15, ALOX5AP, AMFR, AMIGO3, ANKLE2, ANKRD10, ANKRD13A, ANKRD22, ANKRD39, ANKRD46, ANO10, ANO6, ANP32E, ANXA6, AOAH, AP1G1, AP1S3, AP4S1, APEH, APH1A, API5, APOB, APOO, AQR, ARB2A, ARCN1, ARF1, ARFIP1, ARFRP1, ARG2, ARHGAP1, ARHGAP22, ARHGAP25, ARHGAP4, ARHGAP6, ARHGAP9, ARID1A, ARL6IP5, ARMC1, ARPC5, ARPC5L, ARPIN, ARRDC4, ARSA, ARSB, ASH2L, ASMTL, ATAD1, ATG2A, ATG2B, ATP10A, ATP11B, ATP11C, ATP13A1, ATP13A3, ATP1A2, ATP1B1, ATP1B3, ATP2A2, ATP4A, ATP5IF1, ATP5MF, ATP6V1C1, ATP6V1E1, ATP6V1G3, ATPAF1, ATXN2, ATXN2L, AUP1, B2M, B3GALT4, B3GALT6, B3GLCT, B3GNT2, B4GALNT1, B4GALT3, B4GALT5, BABAM2, BAG6, BANF1, BAZ1B, BCAS2, BCAT1, BCKDHA, BCL2L12, BCL7A, BCL7C, BECN1, BFAR, BGN, BICD2, BLOC1S1, BLOC1S3, BLOC1S4, BLTP1, BLVRA, BOD1L1, BOLA1, BOLA3, BOP1, BPGM, BPNT1, BRD3, BRD4, BRI3BP, BRK1, BSG, BTAF1, BTC, BTF3L4, BYSL, C18orf32, C1D, C1GALT1, C1QA, C1QB, C1QC, C2, C2CD2, C2CD2L, C3, C4A, C9orf72, CA3, CA4, CALCOCO2, CALD1, CALHM6, CALM3, CALR, CALU, CAMK1, CAMK1D, CANT1, CANX, CAPG, CAPN1, CAPRIN1, CARD19, CARHSP1, CASP6, CASP8, CASP9, CAV1, CAVIN1, CBFB, CBLB, CBR3, CBX1, CCAR1, CCAR2, CCDC124, CCDC47, CCDC6, CCDC90B, CCPG1, CCR1, CCT2, CD101, CD14, CD177, CD180, CD274, CD2BP2, CD300A, CD300C, CD300LF, CD36, CD3E, CD40, CD47, CD48, CD5, CD55, CD59, CD63, CD72, CD74, CD80, CD86, CD8A, CDC37, CDC42EP3, CDC5L, CDC73, CDIPT, CDK19, CDK4, CDS2, CDSN, CEBPB, CEBPZOS, CELF2, CEP250, CEP43, CERS2, CERS5, CETN2, CFAP20, CFP, CGAS, CHCHD3, CHD4, CHDH, CHIA, CHIC2, CHKB, CHMP3, CHMP5, CHMP7, CHP1, CHPF2, CHST3, CHSY1, CHTOP, CLDND1, CLEC11A, CLEC2B, CLEC4E, CLINT1, CLPP, CLPTM1, CLPTM1L, CLPX, CLTA, CMAS, CMIP, CMPK1, CMTM6, CNDP2, CNIH4, CNNM4, CNOT2, CNST, COASY, COL1A1, COL4A1, COMMD3, COMMD8, COPE, COPS4, COPS6, COPS7A, COPS8, COPZ1, COQ3, COQ5, COQ8A, COQ8B, COQ9, COX4I1, COX5A, COX5B, COX6A1, COX6B1, COX6C, COX7A2, COX7A2L, COXFA4, CPB2, CPM, CPNE1, CPPED1, CPQ, CPSF3, CPSF4, CRAT, CRLF3, CROCC, CROT, CRTC3, CRYBG1, CRYL1, CRYZ, CSF1R, CSF2RA, CSNK1G3, CSTB, CSTF2, CSTF2T, CTBP1, CTBP2, CTDSP1, CTNNBL1, CTPS1, CTPS2, CTR9, CTSC, CTSL, CUX1, CXCL16, CXCL8, CXCR4, CYB561D2, CYB5R1, CYBC1, CYC1, CYFIP1, CYLD, CYP1B1, CYP27B1, CYP51A1, CYP7A1, CYTH1, DAAM1, DAD1, DAZAP1, DBT, DCAF11, DCAF7, DCN, DCP1A, DCTN2, DCTN3, DCUN1D3, DCXR, DDOST, DDRGK1, DDX10, DDX23, DDX39B, DDX42, DDX54, DDX59, DDX60, DECR1, DECR2, DEF8, DEGS1, DEK, DENND10, DERL1, DERPC, DFFA, DHFR, DHODH, DHRS1, DHRS4, DHRS7, DHX16, DHX58, DIPK2A, DLGAP4, DNAJC11, DNAJC13, DNAJC3, DNAJC9, DNM2, DNTTIP1, DOCK10, DOCK11, DOCK7, DOCK8, DOK3, DPAGT1, DPF2, DPM3, DPY30, DPYSL2, DR1, DRAM2, DRAP1, DSP, DSTN, DTD1, DTNBP1, DTYMK, DUSP12, DUSP28, DUSP3, DYNC1LI2, ECE1, ECHDC2, ECHS1, ECM1, ECSIT, EDC4, EEF1AKMT2, EEF1B2, EEF1D, EEF1G, EEF2K, EEFSEC, EEPD1, EFHD2, EFNB2, EFR3A, EFTUD2, EHD1, EHD2, EIF2B1, EIF2S1, EIF3C, EIF3F, EIF3H, EIF3I, EIF3K, EIF4A1, EIF4A2, EIF4A3, EIF4H, ELAC2, ELAVL1, ELMOD2, ELOB, ELOC, ELP1, EMC1, EMC10, EMC2, EMC3, EMC4, EMC6, EMC7, EMC8, EMG1, EML2, ENDOD1, ENOPH1, ENPP5, ENTPD1, ENTPD7, ENY2, EP300, EP400, EPB41L1, EPCAM, EPG5, EPHX3, ERAP1, ERAP2, ERC1, ERG28, ERGIC1, ERGIC2, ERGIC3, ERH, ERLEC1, ERMP1, ERO1A, ERP29, ESD, ETFA, ETFB, ETHE1, ETV6, EXOC4, EXOC5, EXOC6, EXOC8, EXOG, EXOSC10, EXOSC2, F3, F5, FAM120B, FAM120C, FAM162A, FAM185A, FAM241A, FAM3C, FAM50A, FANCA, FANCL, FAS, FASTKD4, FBL, FBP1, FBRSL1, FBXL15, FBXL20, FBXO28, FBXO3, FCER1G, FDPS, FDX1, FEN1, FGD3, FH, FIP1L1, FIS1, FITM2, FLT1, FMNL3, FMR1, FNDC3A, FNDC3B, FOLR1, FOXRED1, FUBP1, FUNDC1, FURIN, FUT8, FXYD6, FYB1, FYN, FZD4, G3BP1, G3BP2, GABARAPL1, GABARAPL2, GABPA, GADD45GIP1, GALC, GALK1, GALK2, GALNS, GALNT1, GALNT10, GALNT2, GALNT6, GAPDH, GARS1, GATAD2A, GATD3, GCC2, GCKR, GCNT1, GDE1, GDPD1, GDPD3, GET3, GGA1, GGA2, GGA3, GGCT, GGH, GGTA1, GHDC, GHITM, GIGYF1, GIGYF2, GIMAP1, GIMAP7, GLA, GLB1L, GLCE, GLIPR1, GLMN, GLMP, GLRX, GLRX3, GLRX5, GLYCTK, GLYR1, GMEB2, GMFB, GMFG, GMPPA, GMPPB, GMPS, GNA13, GNA15, GNAS, GNB2, GNG12, GNG2, GNPTAB, GNPTG, GOLGA4, GOLGB1, GOLM1, GORAB, GOSR1, GOT1, GPCPD1, GPD1, GPD1L, GPD2, GPKOW, GPR108, GPR171, GPR84, GPRC5A, GPSM3, GPX1, GRHPR, GRK5, GRPEL1, GRSF1, GSDMD, GSKIP, GSN, GSPT1, GSTK1, GSTZ1, GTF2I, GTF3C2, GUSB, GYG1, GZMA, H1-0, H1-2, H1-3, H2AC12, H2AC21, H2AC25, H2AZ2, H2BC4, H3C15, H6PD, HACD3, HARS2, HAUS1, HCAR2, HDAC1, HDAC10, HDAC2, HDGFL2, HDHD2, HDHD3, HDHD5, HDLBP, HERC5, HERC6, HEXA, HEXB, HGH1, HIBADH, HIBCH, HIKESHI, HIP1R, HIPK2, HK2, HM13, HMBS, HMGB1, HMGB2, HMGCL, HMOX1, HMOX2, HNMT, HNRNPAB, HNRNPC, HNRNPD, HNRNPDL, HNRNPF, HNRNPH1, HNRNPH2, HNRNPH3, HNRNPK, HOGA1, HOOK2, HP, HP1BP3, HS2ST1, HSCB, HSD17B10, HSD17B8, HSPA13, HSPA1B, HSPB1, HSPB6, HSPD1, HVCN1, HYAL2, HYCC1, HYCC2, IARS2, ICAM1, ICAM3, ICMT, IDH1, IDH3A, IDH3G, IDI1, IDO1, IER3IP1, IFI35, IFI44, IFI44L, IFI6, IFIT2, IFIT3, IFITM1, IFNAR2, IFNGR1, IGBP1, IGSF8, IK, IKBKE, IL10RB, IL16, IL18, IL1B, IL1RAP, IL2RA, ILKAP, IMPA2, IMPDH1, INSR, INTS11, INTS12, INTS13, IQSEC2, IRAK2, IRAK4, IRF2BP2, IRF8, IRF9, IRS2, ISCA2, ISG15, ISG20, ISOC2, IST1, ISY1, ITGA5, ITGAE, ITGAL, ITGAV, ITGB1, ITGB3, ITGB7, ITM2C, ITPA, ITPK1, ITPRIPL2, IVD, JAK1, JUN, JUP, KATNAL2, KCNAB2, KDM1A, KHNYN, KHSRP, KIAA0319L, KIAA2013, KIDINS220, KIF16B, KLC4, KLF5, KMO, KPLCE, KPNA2, KPNA4, KPNB1, KRT1, KRT10, KRT18, KRT19, KRT2, KRT3, KRT5, KRT73, KRT75, KRT77, KYAT3, L3HYPDH, LACTB2, LAG3, LAGE3, LAMB1, LAMTOR1, LAPTM4A, LAT2, LCN2, LDLR, LETM1, LGALS3BP, LGALS8, LGALS9, LHFPL2, LIMK1, LMAN2, LMAN2L, LMBRD2, LMF1, LMNA, LMNB1, LMNB2, LONP1, LPCAT3, LPGAT1, LPL, LPXN, LRP10, LRRC25, LRRC47, LRRC7, LRSAM1, LSM12, LSM2, LSM6, LTF, LUC7L, LUC7L2, LXN, LY9, LYPLA1, LYRM4, LYRM9, LZIC, M6PR, MACROH2A1, MAD1L1, MAGT1, MAL2, MAN1A1, MAN1A2, MAN1B1, MAN2A1, MAN2B1, MANEA, MANF, MAP2K2, MAP3K11, MAP3K20, MAPK15, MAPK3, MARCKS, MARCKSL1, MARVELD2, MAT2A, MAT2B, MATR3, MCCC2, MCEE, MCEMP1, MCM2, MCM3, MCM5, MCM6, MCM7, MCMBP, MCRIP1, MDH2, MDP1, ME2, ME3, MECP2, MECR, MED18, MED20, MERTK, METTL26, METTL9, MFAP1, MFSD12, MGAT2, MGAT4B, MGAT5, MGLL, MGMT, MGST1, MICOS13, MIF, MITF, MLKL, MMGT1, MMP14, MNAT1, MOB1B, MOB4, MOGS, MON2, MPDU1, MPI, MPP1, MPV17, MRAS, MRC2, MRE11, MRPL11, MRPL12, MRPL14, MRPL22, MRPL23, MRPL35, MRPL37, MRPL39, MRPL4, MRPS10, MRPS14, MRPS18A, MRPS18B, MRPS26, MRPS27, MRTFB, MSH3, MSH4, MSN, MST1R, MT-CO2, MT-CO3, MT-ND2, MT-ND3, MT-ND5, MTA2, MTAP, MTCH1, MTCH2, MTHFD2, MTMR12, MTMR3, MVD, MVK, MVP, MX1, MYADM, MYCBP, MYCBP2, MYDGF, MYH6, MYL1, MYLK, MYO1C, MYO1D, MYO1E, MYO1G, MYOF, MYORG, N4BP1, NAA10, NADK2, NAGPA, NANP, NANS, NAP1L1, NAP1L4, NAPEPLD, NAPSA, NASP, NAXD, NCBP2, NCBP2AS2, NCF2, NCF4, NCK1, NCLN, NCOA5, NDFIP1, NDFIP2, NDRG2, NDRG3, NDUFA1, NDUFA11, NDUFA12, NDUFA13, NDUFA5, NDUFA6, NDUFA8, NDUFA9, NDUFAB1, NDUFAF1, NDUFAF7, NDUFB1, NDUFB10, NDUFB11, NDUFB2, NDUFB3, NDUFB4, NDUFB5, NDUFB6, NDUFB7, NDUFB8, NDUFB9, NDUFS1, NDUFS2, NDUFS3, NDUFS4, NDUFS5, NDUFS6, NDUFS7, NDUFV1, NDUFV3, NECTIN2, NEK6, NELFA, NFIC, NFKBIE, NFKBIZ, NFS1, NFU1, NFYC, NHLRC2, NHLRC3, NHP2, NIFK, NINJ1, NIT1, NLRX1, NME3, NOLC1, NONO, NOP58, NPC1, NPC2, NPEPL1, NPM1, NRBP1, NRF1, NRP1, NRP2, NSUN2, NT5C, NT5DC1, NTPCR, NUBP2, NUDT18, NUDT21, NUDT5, NUMA1, NUP153, NUP214, NUP35, NUP37, NUP54, OAS2, OCSTAMP, ODR4, OLFM1, OLR1, OPA1, OPA3, ORAI1, ORMDL2, ORMDL3, OSBPL8, OSGEP, OVGP1, OXCT1, P2RX7, P2RY14, P3H1, PAAF1, PABPC4, PABPN1, PACS2, PADI2, PAFAH1B1, PAFAH1B3, PAG1, PAM, PANK4, PAPSS2, PARG, PARK7, PARP1, PBDC1, PBRM1, PC, PCBP1, PCBP2, PCCA, PCCB, PCMTD1, PCNA, PCNP, PCNX3, PDCD5, PDE12, PDHA1, PDHB, PDIA4, PDK1, PDK3, PDP1, PDS5A, PDXP, PECR, PEX16, PEX3, PFKFB3, PFN1, PGAM5, PGD, PGLS, PGM2, PGM2L1, PGP, PGRMC1, PGRMC2, PHB1, PHB2, PHKA1, PHYH, PI4K2B, PIEZO1, PIGG, PIGO, PIGQ, PIGT, PIP5K1A, PISD, PITRM1, PLA2G2D, PLAUR, PLBD2, PLCB2, PLEC, PLEKHO1, PLGRKT, PLIN2, PLOD1, PLOD3, PLPP6, PLSCR1, PLSCR3, PLTP, PLXDC2, PLXNA1, PLXND1, PML, PMM2, PMPCB, PMVK, PNKP, PNN, PNP, PNPLA2, PNPLA8, PODN, POLDIP2, POLDIP3, POLE3, POLR1D, POLR2A, POLR2C, POLR2E, POLR2F, POLR2G, POLR2I, POMGNT1, POR, POSTN, POU2F1, PPA2, PPBP, PPIB, PPID, PPIH, PPIL4, PPM1A, PPM1F, PPP1R13L, PPP1R16A, PPP1R3D, PPP1R7, PPP1R8, PPP1R9B, PPP3CB, PRDX5, PREB, PRELP, PREPL, PRKAR1A, PRKCA, PRKCD, PRKCE, PRKCH, PRKCQ, PRNP, PRODH, PRPF31, PRPF39, PRPF4, PRPS1, PRPSAP2, PRR14, PRRC1, PRTN3, PSMB10, PSMB2, PSMD4, PSMD8, PSME3, PSMG3, PSMG4, PSPC1, PTAFR, PTBP1, PTBP3, PTGER4, PTGS2, PTP4A1, PTPA, PTPN1, PTPRC, PTPRE, PTS, PUF60, PUM2, PURA, PUS10, PVR, PXK, PYCARD, PYCR2, QKI, QSOX2, RAB11FIP1, RAB12, RAB1A, RAB21, RAB2B, RAB30, RAB31, RAB3D, RAB5B, RAB7B, RABGAP1L, RAD23B, RAE1, RALA, RALB, RALY, RANGAP1, RASA2, RASGRP4, RASSF4, RAVER1, RBBP5, RBBP7, RBM10, RBM12, RBM17, RBM25, RBM39, RBM4, RBM42, RBMS1, RBPJ, RBPMS, RBX1, RCAN3, RCBTB2, RCOR1, REEP3, RELA, RER1, RETN, RETREG2, RETREG3, RETSAT, RFTN1, RFX1, RGCC, RGS10, RGS12, RGS14, RHOB, RHOF, RHOH, RHOT1, RIDA, RIGI, RILP, RILPL2, RING1, RIOK3, RIPK2, RIT1, RMDN1, RNASEH2B, RNASEK, RNF11, RNF14, RNF149, RNF170, RNF19A, RNF19B, RNF214, RNF217, RNF5, RNH1, RNPEP, RPA1, RPA2, RPL18, RPL18A, RPL19, RPL22, RPL27A, RPL3, RPL30, RPL31, RPL36, RPL37A, RPL4, RPL5, RPLP2, RPN1, RPN2, RPRD1B, RPS10, RPS12, RPS13, RPS6KA3, RPS6KA4, RPS6KA5, RRAGD, RRAS2, RRM1, RRP15, RRP9, RSAD2, RSL1D1, RSRC2, RTCA, RTCB, RTRAF, RUBCN, RUSF1, RUVBL1, RUVBL2, S100A12, S100A4, S100A6, S100A8, S100A9, S1PR2, SACM1L, SAE1, SAMD9, SAMHD1, SAMM50, SAP130, SAR1A, SAR1B, SARNP, SARS2, SART3, SASH3, SCAMP5, SCCPDH, SCD, SCN2A, SCRIB, SCRN3, SDC2, SDE2, SDF2L1, SDHC, SDS, SDSL, SEC11A, SEC61A1, SEC61B, SEC62, SEC63, SELENOO, SEMA4A, SEPHS1, SEPHS2, SEPTIN1, SEPTIN11, SEPTIN4, SEPTIN6, SERINC3, SERPINB12, SERPINB2, SERPINB9, SERPINC1, SETD7, SF1, SF3A1, SF3B2, SF3B3, SFPQ, SFTPB, SGMS1, SH3BP5, SH3GL1, SH3GLB1, SH3GLB2, SHPK, SHTN1, SIN3A, SIRPA, SIT1, SLAMF6, SLAMF7, SLC11A1, SLC11A2, SLC12A4, SLC12A6, SLC12A7, SLC16A1, SLC16A10, SLC16A3, SLC16A7, SLC1A5, SLC20A1, SLC22A3, SLC23A2, SLC25A1, SLC25A10, SLC25A11, SLC25A12, SLC25A13, SLC25A20, SLC25A22, SLC25A24, SLC25A25, SLC25A28, SLC25A3, SLC25A4, SLC25A44, SLC25A51, SLC25A6, SLC26A6, SLC27A4, SLC27A6, SLC29A3, SLC2A1, SLC2A3, SLC2A5, SLC2A6, SLC30A1, SLC30A9, SLC35B2, SLC35C1, SLC35E1, SLC37A4, SLC38A7, SLC39A14, SLC3A2, SLC41A2, SLC43A3, SLC44A1, SLC44A2, SLC45A3, SLC46A2, SLC4A2, SLC4A7, SLC66A2, SLC66A3, SLC6A9, SLC71A2, SLC75A1, SLC7A11, SLC7A5, SLC7A6, SLC7A7, SLC9A6, SLC9A9, SLCO2B1, SLIRP, SMAD2, SMAP2, SMARCA4, SMARCA5, SMARCB1, SMARCC2, SMARCE1, SMC1A, SMC3, SMCHD1, SMG9, SMPD1, SMPDL3B, SMS, SMU1, SNF8, SNRNP70, SNRPA, SNRPC, SNRPF, SNRPG, SNTB1, SNU13, SNW1, SNX10, SNX16, SOAT1, SON, SP140, SPAG8, SPG21, SPPL2B, SPRED1, SPRYD7, SPTAN1, SPTBN1, SPTLC1, SPTLC2, SQOR, SQSTM1, SRA1, SREK1, SRGN, SRI, SRM, SRRT, SRSF5, SSH3, SSRP1, SSU72, ST14, ST3GAL1, ST3GAL6, STAB1, STAMBP, STARD3NL, STARD4, STEAP4, STK16, STMN1, STRADA, STRN, STT3A, STX11, STX2, STX6, STXBP1, STXBP3, SUCLG1, SUCLG2, SUGT1, SUMF2, SUMO1, SUMO2, SUN2, SUPT4H1, SURF1, SURF4, SUSD6, SYAP1, SYNE2, SYNE3, SYNRG, SYPL1, TAB1, TAF4, TAGLN, TAGLN2, TANGO2, TAP1, TAP2, TAPT1, TARBP2, TARDBP, TARS2, TBC1D10A, TBC1D14, TBC1D2B, TBC1D4, TBC1D9B, TBCB, TBCC, TBL1X, TBL2, TCERG1, TECR, TEPSIN, TERB1, TERF2IP, TGFB1, TGFBR1, TGFBR2, THUMPD1, THUMPD2, TIGAR, TIMM17B, TIMM29, TIMM44, TIMM50, TIMM8B, TIMP2, TKFC, TLE3, TLR2, TLR7, TM4SF19, TM9SF1, TM9SF2, TM9SF3, TM9SF4, TMBIM1, TMBIM6, TMED1, TMED4, TMED7, TMEM101, TMEM120A, TMEM126A, TMEM129, TMEM135, TMEM151B, TMEM160, TMEM161B, TMEM168, TMEM179B, TMEM185B, TMEM201, TMEM214, TMEM223, TMEM245, TMEM263, TMEM33, TMEM87A, TMEM87B, TMLHE, TMT1A, TMTC3, TMX1, TMX2, TNFAIP2, TNFAIP3, TNFAIP6, TNFSF14, TNIP1, TNK1, TNS1, TOE1, TOMM20, TOMM34, TOMM40, TOPAZ1, TOR1AIP2, TP53RK, TPD52, TPPP3, TPR, TPST1, TRA2A, TRAF3IP2, TRAF7, TRAP1, TRIM28, TRIM36, TRIM52, TRIP11, TRMT1, TRMT112, TRMT1L, TRPV2, TSC22D4, TSFM, TSLIG3B, TSPAN13, TSPAN31, TSR2, TSSC4, TST, TTC38, TTC7A, TTLL12, TTLL3, TTYH3, TUBA4A, TUBA8, TUBB, TUBB2A, TUBG1, TUFM, TVP23B, TXNDC12, TXNDC17, TXNRD1, TYK2, UAP1L1, UBA1, UBA2, UBA3, UBA5, UBA6, UBAC2, UBAP2L, UBASH3B, UBE2D1, UBE2D2, UBE2G1, UBE2H, UBE2I, UBE2Q2, UBE2R2, UBFD1, UBL4A, UBL7, UBQLN1, UBQLN2, UBQLN4, UBTD2, UBXN7, UCHL3, UCHL5, UFD1, UFM1, UFSP2, UGDH, UNC119, UQCC2, UQCR10, UQCRB, UQCRC1, UQCRC2, UQCRFS1, UQCRQ, UROD, USF2, USP18, USP33, USP39, USP5, USP6NL, UTP14A, VAMP5, VARS1, VBP1, VCAM1, VCAN, VDAC2, VHL, VIM, VLDLR, VMA12, VPS25, VPS8, VTI1A, VTN, VWA5A, WARS2, WASHC3, WASHC4, WASHC5, WDFY1, WDR1, WDR5, WDR77, WDR82, WRN, XPO1, XPO5, XRCC1, XRCC5, XRCC6, XRN2, YBX1, YEATS4, YIPF4, YTHDF2, YTHDF3, YWHAB, YWHAZ, ZC3H7A, ZC3H7B, ZC3HC1, ZCCHC8, ZDHHC18, ZDHHC5, ZDHHC6, ZFR, ZGPAT, ZHX2, ZMPSTE24, ZNF207, ZNF385A, ZNF787, ZNRD2
